Gene lists read by software from the paper's tables and supplementary files (Rummagene). Names were converted to human gene symbols, whatever the organism studied; row order is not kept.

Genes (6): F9, F8, F2, F5, F7, ATP5PF
Column: pone.0235136.s005.docx-0-Individual
Caption: **S5 File**  Flow cytometry based platelet activation studies.(DOCX)  Click here for additional data file

Genes (8): F3, F9, ATP5PF, F10, F5, F7, F2, F8
Column: pone.0235136.s004.docx-0-Unnamed_0
Caption: **S4 File**  Platelet function and lumiaggregometry assays.(DOCX)  Click here for additional data file

Genes (27): TBXAS1, F2RL2, CSF3R, PEPD, PNP, ZNF160, HOOK1, THBS1, UNC13D, FANCI, MRPL36, BPGM, FN1, SH2D1A, CBFA2T3, HAX1, ARTN, CFH, LIG4, AK1, IRF4, PUS1, GLRX5, SARS2, ELANE, NOG, SMAD7
Column: pone.0235136.s002.docx-0-ABCA1
Caption: **S2 File**  Next generation sequencing panel and primers used for gene sequencing.(DOCX)  Click here for additional data file

Genes (28): BRCA2, SBDS, TCIRG1, PF4, RAB27A, GNAS, CUBN, UROS, IRF8, POLG, F3, HBA1, FTH1, FANCL, HOXA11, SMARCAL1, NOP10, MT3, THPO, EPAS1, ASXL1, AK2, SLC11A2, CBS, LIPA, ZNF224, CFHR5, RPL11
Column: pone.0235136.s002.docx-0-ABCB6
Caption: **S2 File**  Next generation sequencing panel and primers used for gene sequencing.(DOCX)  Click here for additional data file

Genes (27): NOS3, USP1, MTAP, LMAN1, BRIP1, PGAP1, ALAS1, CFI, TINF2, FANCM, GNPDA1, SLC19A2, SMPD1, RPL26, CXCL12, ATM, RAB40AL, F5, SCGB1D1, POT1, ITGA2, EPB41, FTL, TCN2, CCL14, HBA2, HPS1
Column: pone.0235136.s002.docx-0-ABCB7
Caption: **S2 File**  Next generation sequencing panel and primers used for gene sequencing.(DOCX)  Click here for additional data file

Genes (27): CCND1, BST1, HPS3, RABL2A, SEC23B, ATR, VENTX, SLC22A3, PPARG, CISD2, HBB, TELO2, PGK1, ALAS2, NPC1, ITGA2B, CXCR4, FARS2, GP1BA, FTMT, TMPRSS6, RPL35A, F7, EPB42, LMBRD1, SPTA1, MTHFR
Column: pone.0235136.s002.docx-0-ABCD1
Caption: **S2 File**  Next generation sequencing panel and primers used for gene sequencing.(DOCX)  Click here for additional data file

Genes (27): HBD, MUC5B, TNF, PIF1, ERCC1, CYCS, VKORC1, TEP1, ALDH2, FZD4, ITGB3, FAS, NPC2, SERPINA1, LRP5, CLCN7, PPY, SLC25A19, CD27, RPL5, ATRX, GP1BB, F8, SPTB, BST2, RAC2, HPS4
Column: pone.0235136.s002.docx-0-ABCD4
Caption: **S2 File**  Next generation sequencing panel and primers used for gene sequencing.(DOCX)  Click here for additional data file

Genes (25): AVPR2, GP5, PRF1, ERCC2, RAD50, HPS5, DCLRE1B, HBG1, NQO1, SRP72, PIGA, SERPINC1, VPS13B, SLC25A33, ALDOA, RPS10, CD36, LYST, F8A3, FASLG, ITK, MYH9, G6PD, TNFRSF11B, CNTN1
Column: pone.0235136.s002.docx-0-ACP2
Caption: **S2 File**  Next generation sequencing panel and primers used for gene sequencing.(DOCX)  Click here for additional data file

Genes (27): SLC25A37, STAT1, COL1A1, PIGM, JAK2, MAN2B1, TNKS, PRNP, B3GALT4, RPS14, HBG2, NBN, F9, AMN, GATA1, CD3D, VWF, RAD51, GP6, DDX11, BTK, F10, NT5C3A, FASN, HPS6, TERF1, SERPIND1
Column: pone.0235136.s002.docx-0-ACSBG1
Caption: **S2 File**  Next generation sequencing panel and primers used for gene sequencing.(DOCX)  Click here for additional data file

Genes (27): F11, HBM, COQ2, NDP, SLC25A38, B4GALT1, ANK1, KCNA4, OAT, MASTL, RPS17, GP9, CD3E, TERF2, GBA1, CNOT12, FCGR2C, HRG, BTNL2, FANCA, SERPINE1, PINX1, DGKE, PROC, STIM1, RAD51C, WDR19
Column: pone.0235136.s002.docx-0-ACSL6
Caption: **S2 File**  Next generation sequencing panel and primers used for gene sequencing.(DOCX)  Click here for additional data file

Genes (27): FANCB, PROCR, COX10, SERPINF2, PKLR, FECH, WIPF1, P2RX1, IDH1, DHFR, MCFD2, BCL11A, NDUFS1, F12, ANKRD26, KITLG, SLC2A1, RAD54L, RPS19, FAAP24, HBQ1, GPI, STK4, TERF2IP, GCLC, TNKS2, CD46
Column: pone.0235136.s002.docx-0-ACTN1
Caption: **S2 File**  Next generation sequencing panel and primers used for gene sequencing.(DOCX)  Click here for additional data file

Genes (27): TPI1, P2RY12, KLF1, FERMT3, WRAP53, GPX1, NEU1, BGLAP, CD59, GCLM, COX4I2, FANCC, TERT, PLA2G7, STX11, RAF1, SLC35A1, SERPING1, MECOM, ANO6, HBZ, IFNG, MICOS13, F13A1, PROS1, DIDO1, RPS24
Column: pone.0235136.s002.docx-0-ACVR1
Caption: **S2 File**  Next generation sequencing panel and primers used for gene sequencing.(DOCX)  Click here for additional data file

Genes (27): CSF1, RASGRP2, GFI1B, FANCD2, SF3B1, DKC1, PLAT, PROZ, MIF, HES1, FAAP20, F13B, IL2RG, XK, CD63, NF1, BLM, FGA, GSS, KLKB1, ANXA4, RPS26, PALB2, TET2, STXBP2, TPMT, SLC40A1
Column: pone.0235136.s002.docx-0-ADA
Caption: **S2 File**  Next generation sequencing panel and primers used for gene sequencing.(DOCX)  Click here for additional data file

Genes (27): GSTM1, GGCX, XPA, ANXA5, IL6, TFPI, RPS7, TSPAN12, MMP9, GATD3, PLAU, SLC46A1, PSTPIP1, BLOC1S3, DTNBP1, NFKB1, SUMF1, KNG1, FGB, PARP1, HK1, CDAN1, SF3B2, RBM8A, CSF2, FANCE, F2
Column: pone.0235136.s002.docx-0-ADAMTS10
Caption: **S2 File**  Next generation sequencing panel and primers used for gene sequencing.(DOCX)  Click here for additional data file

Genes (26): XRCC1, EGLN1, CSF2RB, F2R, IL7R, PDCD1, MMRN1, GSTP1, PLAUR, NFKBIA, RHAG, C3, AP3B1, SKIC3, FGG, PTEN, SFTPA1, RTEL1, KRAS, FANCF, SLC4A1, CDKN1A, BMP4, HMBS, TFR2, SYK
Column: pone.0235136.s002.docx-0-ADAMTS13
Caption: **S2 File**  Next generation sequencing panel and primers used for gene sequencing.(DOCX)  Click here for additional data file

Genes (26): TUBB1, FLT1, MPL, FANCG, SLX4, PTPRC, GLA, CSF3, CASP3, TBXA2R, THBD, EIF2AK2, PDGFRB, SFTPA2, BMX, RUNX1, IRF1, NHP2, F2RL1, CFB, GSTT1, HMOX1, PLG, YARS2, LCAT, RHCE
Column: pone.0235136.s002.docx-0-AHSP
Caption: **S2 File**  Next generation sequencing panel and primers used for gene sequencing.(DOCX)  Click here for additional data file

Paper: PMC7717987
